Paper: PMC7886705
Source: Rummagene, which extracts columns of genes from supplementary tables. Genes are given as human symbols even where the study used another organism, and not in the table's order.

Column: JEV2-10-e12057-s004.xlsx-Suppl_Table_Biotin_Pull-down-Gene_names
Caption: magnetic beads and analyzed precipitated proteins using label‐free quantitative mass spectrometry (Figure 2d, Table **S3**)  Supporting information  Click here for additional data file
Genes (311): ABCB6 ABHD14B ACAT2 ACHE ACKR1 ACLY ACP1 ACSL4 ADD1 ADSL AGO2 AK1 AKR7A2 ALAD ALDH1A1 ALDOA ANK1 ANKFY1 ANXA1 ANXA11 ANXA4 ANXA5 ANXA7 AP2A1 AP2B1 AP2M1 APEH APOE APRT AQP1 ARF6 ARHGAP1 ARHGDIA ART4 ATIC ATP2B4 ATP6V1A ATP7A BCAM BLVRA BLVRB BPGM BROX C2CD5 C3 CA1 CA2 CA3 CAND1 CAPN1 CAPNS1 CARM1 CAT CBR1 CCS CCT2 CCT3 CCT4 CCT5 CCT6A CCT7 CCT8 CD44 CD47 CD55 CD58 CD59 CDC42 CDK2 CFL1 CHMP4A CLIC1 CLN3 CLTC CLU CNP COASY COPS2 COPS5 CORO7 CPNE1 CPNE3 CR1 CRLF3 CSE1L CUL3 CYB5R3 CYBRD1 DAAM1 DARS1 DDI2 DIAPH1 DNAJA4 DNM2 DTD1 EIF4A1 ENG ENO1 EPB41 EPB41L2 EPB42 ERMAP F11R FAM114A2 FBXO7 FERMT3 FIBP FLOT1 FLOT2 FN3K FSCN1 G6PD GAPDH GAPVD1 GCA GCLC GCLM GDI2 GET3 GFUS GLIPR2 GLO1 GMPPA GMPR GNA13 GNAI2 GNAQ GNAS GNB1 GNB2 GPX1 GSR GSTO1 GSTT1 GUK1 GYPC H4C1 HAGH HBA1 HBB HBD HBE1 HBM HBQ1 HBZ HEBP1 HGS HMBS HPRT1 HSP90AA1 HSPA1A HSPA4 HSPA8 HSPB1 ICAM4 INSR IPO11 IPO7 KEL KPNB1 KRAS LDHB LGALS3 LRRC57 LXN MCTS1 MDH1 MPP1 MPST MSN MTAP MTHFD1 NAPA NECTIN1 NME1 NSF OLA1 OTUB1 OXSR1 PA2G4 PACSIN2 PAFAH1B2 PAFAH1B3 PAICS PARK7 PCBP1 PCMT1 PDCD6IP PEBP1 PEF1 PFKL PGD PGK1 PGLS PGM2 PGM2L1 PIP4K2A PITHD1 PITPNA PKLR PLSCR1 PNP PPIA PPME1 PPP2R1A PPP2R1B PRDX1 PRDX2 PRDX6 PRPS1 PSMA5 PSMC1 PSMC2 PSMC3 PSMC4 PSMC5 PSMC6 PSMD1 PSMD11 PSMD12 PSMD13 PSMD2 PSMD3 PSMD5 PSMD6 PSMD7 PSMD9 PSME1 PSMF1 PTPA RAB10 RAB14 RAB1A RAB1B RAB21 RAB35 RAB5B RAB5C RAB7A RAB8A RAB8B RAD23A RALA RAN RANBP1 RAP1A RAP1B RAP2B RDX RELL1 RIC8A RNF123 RNH1 RP2 RRM1 RTCA RUVBL1 RUVBL2 S100A4 S100A6 SCFD1 SDCBP SEC14L4 SELENBP1 SEMA7A SKP1 SLC14A1 SLC29A1 SLC2A1 SLC40A1 SLC4A1 SMIM1 SNCA SOD1 SPTA1 SPTB SRI STIP1 STOM STRADB TALDO1 TAOK3 TCP1 TGM2 THG1L TKT TMC6 TMEM63B TPI1 TSG101 TSN TTLL12 TXNL1 UBA1 UBAC1 UBE2L3 UBE2O UBR4 UROD USP14 USP5 VCP WBP2 XPO1 XPO7 YKT6 YOD1 YWHAB YWHAE YWHAQ YWHAZ

Column: JEV2-10-e12057-s003.xlsx-Suppl_Table_RBCEV_proteome-Gene_names
Caption: of debris with a typical cup‐shaped appearance under a transmission electron microscope, TEM (Figure **S2**)  Supporting information  Click here for additional data file
Genes (109): ABCB6 ACHE ACKR1 ACLY AGO2 AK1 ALAD ALDH1A1 ALDOA ANK1 ANXA1 ANXA11 ANXA4 ANXA5 ANXA7 ARHGAP1 ART4 ATIC ATP2B4 ATP7A BCAM BLVRA BLVRB BPGM BSG CA1 CA2 CAB39 CAND1 CAPN1 CARM1 CAT CD44 CD55 CD59 CDC42 CFL1 CNP CPNE1 CPNE3 DIAPH1 EPB42 ESD F11R FLOT1 FLOT2 FN3K GAPDH GDI2 GLIPR2 GNAI3 GNAQ GNAS GNB1 GOT1 GSTO1 HBA1 HBB HBD HBM HBQ1 HEBP1 HPRT1 HSPA8 ICAM4 KEL KMT2A LDHB MPP1 NAPA OLA1 PDCD6IP PEBP1 PGD PGK1 PIP4K2A PLSCR1 PPIA PRDX1 PRDX2 PRDX6 PTPA RAB10 RAC1 RAN RAP2B RHOA RP2 RPIA S100A4 S100A6 SELENBP1 SEMA7A SLC29A1 SLC2A1 SLC40A1 SLC44A1 SLC4A1 SPTA1 SPTB SRI STOM TPI1 TXN UBE2N USP14 VCP WBP2 YWHAE
